Source: Rummagene, which extracts columns of genes from supplementary tables. Genes are given as human symbols even where the study used another organism, and not in the table's order.

Genes (849): ABITRAM, ACADS, ACER3, ACOT4, ACOT8, ACP2, ACTR1A, ACTR2, ACTR8, ADAM11, ADCY3, AFF3, AGAP4, AGPAT1, AGPAT2, AHI1, AK9, AKTIP, ALMS1, ALOX5, AMDHD2, AMPD2, AMT, ANAPC4, ANKRD44, ANKRD45, ANKRD54, ANXA11, AP1G1, AP2S1, AP3B2, AP4E1, APOBEC3G, ARF5, ARFGAP2, ARFGEF2, ARHGAP15, ARHGAP27, ARHGEF15, ARL16, ARL17A, ARL17B, ARSA, AS3MT, ASCC1, ASGR1, ASPNAT, ATAT1, ATF6B, ATG10, ATL3, ATP23, ATP5MC1, ATP6V1G2, ATPAF2, ATXN1, B3GALT4, B3GAT1, BAG5, BAG6, BBC3, BBS9, BCAP29, BLMH, BMPR2, BNIP3, BRWD1, BTBD1, BTN2A1, BTN2A2, BTN3A1, BTN3A2, BTN3A3, C15orf40, C16orf95, C1QTNF4, C3orf18, C3orf62, C4A, C6orf47, CA13, CA3, CAB39L, CACNA1H, CACNA1I, CACNB3, CALN1, CALU, CAMK2N1, CAPG, CAPN5, CARMIL1, CAST, CC2D1B, CCDC136, CCDC137, CCDC163, CCDC171, CCDC24, CCDC32, CCDC39, CCDC66, CCDC88B, CCHCR1, CCND2, CCSER1, CCT7, CD46, CD59, CDC14B, CDC25A, CDC42, CDK13, CDK2AP1, CDK5RAP3, CELF1, CELSR2, CEP192, CEP57, CGREF1, CHADL, CHMP2A, CHORDC1, CHP1, CHPF, CHST10, CHST3, CLCN2, CLEC18A, CLEC18C, CLIC5, CNOT8, COA8, COG5, COL11A1, COL19A1, COQ10A, COQ5, CORO1C, CORO6, COX6A1, CPD, CPE, CPEB1, CPNE1, CPNE3, CPT1C, CR1, CRAT, CREB3L4, CRHR1, CRLF3, CSDC2, CSE1L, CSF2RB, CSNK1D, CSNK2B, CSTPP1, CTPS1, CUEDC2, CUL9, CUTA, CWF19L1, CYB561, CYB561D1, CYC1, CYP26B1, CYP2D6, CYP2D7, CYRIA, CYSTM1, DALRD3, DARS2, DAXX, DBN1, DCAF13, DCAKD, DCC, DCDC2, DDAH2, DDR1, DDX27, DDX41, DDX42, DECR2, DEMA1, DENND4A, DENR, DEPDC1B, DESI1, DGKQ, DHFR2, DHRS11, DHX38, DISP2, DMXL2, DNAAF10, DNAAF19, DNAH1, DNAH11, DNAJC18, DNAJC27, DNMBP, DNPH1, DONSON, DPYSL5, DRC2, EBPL, EEF1AKMT1, EEF1AKMT3, EFCAB13, EFCAB5, EIF2B5, EIF3C, EIF3CL, EIF4E3, ELOVL1, ELOVL7, ELP1, ENPP4, EP300, EPHA10, EPHA5, EPHB1, ERAP1, ERAP2, ERBB3, ERCC2, ERCC8, ERGIC3, EXOC4, EXOSC6, EXT1, FADS1, FAM187A, FAM193A, FAM216A, FAM221A, FAM228A, FAM228B, FAM53A, FAM76B, FANCG, FASTKD5, FBXL17, FBXL4, FBXL5, FBXO3, FBXO41, FBXW4, FCSK, FEM1C, FGD4, FHIP1A, FKBP11, FKBP9, FLOT1, FMNL3, FNBP4, FOXO3, FRRS1L, FSCN1, FTCDNL1, FTSJ3, FZD9, GABPB1, GALNT3, GARIN1A, GAS2, GATAD2A, GATAD2B, GATB, GATC, GBF1, GCAT, GCC1, GCDH, GDA, GDPD1, GET1, GGNBP2, GID4, GIN1, GJC1, GLCCI1, GLT8D1, GLYCTK, GLYR1, GMPPB, GNAI2, GNL1, GNL3, GOLGA6L9, GOSR1, GPAA1, GPC5, GPD2, GPN1, GPR26, GPR75-ASB3, GPX1, GSTM1, GSTM2, GSTM3, GSTM4, GSTM5, H1-0, H1-1, H1-3, H2AJ, H2AZ2, H3C10, H4C1, H4C11, H4C3, H4C6, H4C8, HBP1, HEMK1, HILPDA, HIVEP3, HLA-A, HLA-B, HLA-C, HLA-DOA, HLA-DPA1, HLA-DQB1, HLA-DRA, HLA-DRB1, HLA-DRB5, HLA-F, HMGN4, HOMER2, HPR, HSD17B13, HSPA1L, HYAL3, HYI, ID4, IFT172, IFT57, IFT88, IK, IL34, INA, IP6K2, IPO9, IQCN, IRAK1BP1, IRF3, IRF5, IST1, ITGA8, ITIH4, ITPA, IVD, JAK1, JAM2, JCAD, KANSL1, KBTBD2, KCNIP2, KCNJ3, KIF15, KIF27, KIF3B, KIFBP, KIFC2, KLC1, KLF16, KLHDC3, KLHL29, KMT5A, KNSTRN, KNTC1, KY, L3MBTL2, LACTB2, LARP7, LAT, LIMD2, LMF1, LMOD1, LNPEP, LRGUK, LRP4, LRPPRC, LRRC14, LRRC37A, LRRC37A2, LRRC4, LRRC7, LRRCC1, LY6G5B, LYNX1, MACROD2, MADD, MAGI2, MAN1B1, MAN2A1, MAPK8IP1, MAPT, MARK3, MARS2, MCEE, MCHR1, MCUR1, MDC1, MED29, MED8, MEI1, METTL14, METTL2B, MGAT3, MICA, MICU1, MIEF1, MKX, MMP24OS, MMS22L, MOG, MON1A, MPHOSPH9, MPP7, MRPL10, MRPL39, MRPS14, MRTFA, MSANTD4, MST1, MTFR1, MTMR2, MTMR4, MTRFR, MUL1, MYO19, MYT1, MZF1, NAA38, NAALAD2, NAGA, NAV1, NCK1, NCKIPSD, NDUFA2, NDUFA6, NDUFAF1, NDUFAF2, NEK4, NEU1, NFAT5, NFATC2IP, NFATC3, NISCH, NKIRAS1, NLK, NLRC4, NMNAT2, NMT1, NOA1, NOB1, NOL12, NOL4L, NOLC1, NOTCH4, NPDC1, NPHP3, NPIPB11, NPM3, NR1D2, NR1H3, NRBF2, NREP, NRSN1, NSF, NSRP1, NT5C2, NT5C3A, NT5DC2, NUDT12, NUDT9, NUPR1, NYAP2, OGA, OGFOD2, OSBPL11, OSBPL7, OSMR, P4HTM, PACSIN3, PAIP2B, PAK4, PAWR, PBRM1, PCCB, PCDHA10, PCDHA12, PCDHA13, PCDHA2, PCDHA3, PCDHA6, PCDHA7, PCDHA8, PCDHB14, PCDHB2, PCDHB3, PCDHB5, PCDHGA8, PCGF3, PCK2, PCNX4, PDCL3, PDE4C, PDE7A, PEF1, PEX6, PFDN1, PGAP6, PGBD1, PGPEP1, PHETA2, PHIP, PHLPP2, PICK1, PIGW, PINK1, PINLYP, PITPNC1, PKD2L1, PLA2G15, PLA2G4B, PLCB3, PLCL2, PLEKHM1, PLTP, PMS2, PNMA8B, PNPO, POLR1C, POLR1H, POLR2F, POLR3H, POU6F2, PPA2, PPIB, PPIP5K2, PPM1E, PPM1G, PPM1M, PPP1R11, PPP1R14B, PPP1R16A, PPP1R18, PPP2R2D, PPP2R3A, PPP3R1, PPTC7, PPWD1, PRADC1, PREPL, PRKAR2A, PRKCD, PRKCE, PRKD1, PRMT7, PRR3, PRXL2A, PSMC3, PSMC5, PSME2, PSME4, PSMG1, PSRC1, PTK7, PTPA, PTPMT1, PTPN13, PTPRF, PURG, PUS10, QNG1, QTMAN, RAB11FIP5, RAB3B, RAB5B, RABGAP1L, RAD51AP2, RAD51C, RAF1, RANBP9, RAP1GAP2, RASSF8, RAVER2, RBFOX1, RBL2, RBM39, RBM6, RBMS1, RCBTB1, RECQL4, REEP3, RETSAT, REXO1, RFT1, RGS11, RHEBL1, RHOA, RICTOR, RMDN1, RMDN3, RMI1, RNF123, RNF182, RNF216, RNF220, RNF4, RNF5, RP9, RPAP1, RPGRIP1L, RPL8, RPP21, RPS18, RPS23, RPS26, RPS6KB1, RPUSD2, RTL6, RTN1, S100A13, SAPCD2, SARM1, SAXO2, SBK1, SCG3, SCRN2, SDHAF1, SEC14L2, SEH1L, SEMA3F, SENP2, SERHL2, SF3B1, SFMBT1, SGF29, SGK3, SGTB, SH3BGR, SHARPIN, SHC2, SKA2, SKIC2, SLC17A6, SLC22A23, SLC25A16, SLC30A6, SLC33A1, SLC35F6, SLC38A3, SLC38A6, SLC39A8, SLC4A10, SLC4A1AP, SLC4A8, SLC5A6, SLC68A1, SLC9C2, SMARCD2, SMDT1, SMIM45, SMYD5, SND1, SNU13, SNX11, SNX17, SNX21, SOWAHC, SPCS1, SPEG, SPPL3, SPR, SQOR, SREBF2, SRPK2, SSBP4, SSH2, ST6GAL2, STAMBP, STAU1, STIMATE, STIMATE-MUSTN1, STK32C, STK4, STMP1, STOX1, SULT1A1, SULT1A2, SULT1A4, SUOX, SUPT4H1, SVIP, SYNGR1, SYPL2, TAL1, TAPBP, TCF19, TDRD6, TDRD9, TESK2, TET1, TEX14, TEX15, TFB1M, TGOLN2, THRB, THSD7A, THSD7B, TIAM2, TIE1, TIMM10, TIPE3, TKT, TMBIM6, TMED4, TMEM161B, TMEM17, TMEM245, TMEM63C, TMOD2, TNKS2, TNR, TOGARAM2, TOM1L2, TOP3A, TP53I3, TPM3, TPRKB, TRAF4, TRAIP, TREX1, TRIM13, TRIM26, TRIM27, TRIM37, TRIM38, TRIM39, TRIOBP, TRIP4, TRMT61A, TSFM, TSHZ3, TSKU, TSNARE1, TSNAXIP1, TSPAN14, TSPAN31, TTC21B, TTLL6, TTLL7, TUBA1C, TUFM, TUG1, TULP4, TUT4, TXNL4B, TYW1B, TYW5, UBA7, UBE2D2, UBE2Z, UBOX5, UBXN2A, UGP2, UHRF2, UNC119, UNC50, UNC5D, USP4, USP8, VAMP2, VAMP4, VARS2, VPS33A, VPS54, VRK2, VSTM2A, VSX1, VWA5B2, VWDE, WASHC2C, WBP2NL, WDCP, WDR17, WDR46, WDR6, WDR97, WNT10B, WNT3, WRN, XKR6, XKR9, XPNPEP3, XPO4, XRCC3, YAE1, ZBTB22, ZBTB35, ZDHHC5, ZFAND4, ZFP2, ZFP82, ZFTRAF1, ZFYVE1, ZFYVE19, ZGRF1, ZKSCAN3, ZKSCAN8, ZMAT2, ZNF132, ZNF165, ZNF197, ZNF23, ZNF251, ZNF260, ZNF322, ZNF335, ZNF34, ZNF354B, ZNF391, ZNF445, ZNF446, ZNF500, ZNF501, ZNF502, ZNF529, ZNF584, ZNF638, ZNF7, ZNF709, ZNF777, ZNF800, ZNF839, ZNF852, ZNFX1, ZSCAN16, ZSCAN23, ZSCAN31, ZSCAN9, ZSWIM1
Column: 41386_2021_1023_MOESM11_ESM.xlsx-Table_S11-Unnamed_8
Caption: mapping of PsychENCODE prefrontal cortex with GCA SNPs identified 592 genes with eQTL (Table **S11**)  STable11

Genes (160): ACADS, ACP2, ANKDD1A, ARFGEF2, ARL16, ARL17A, ATF6B, ATG10, ATP5IF1, BCL11A, BTN2A1, BTN3A2, C15orf40, C4A, CALU, CCDC32, CCDC93, CCHCR1, CDC20, CGREF1, COQ5, CPNE1, CPNE3, CRAT, CWF19L1, CYB561, CYSTM1, DISP2, DNPH1, DPYSL5, DRC2, EFCAB5, ERAP2, EXOSC6, FAM131A, FASTKD5, FBXW12, FGD4, FTSJ3, GADD45G, GATB, GATC, GCC1, GDA, GKAP1, GLT8D1, GNL3, GSTM3, GSTM4, H1-0, HLA-A, HLA-C, HLA-DRB1, HLA-DRB5, HLA-F, HLA-G, HMGN4, IFT88, INA, IRF3, KLC3, KNSTRN, LMF1, LRPPRC, LRRC37A, LRRC37A2, LY6D, MICB, MICU1, MPP7, MRPL28, MRPL39, MTCH2, MUC5B, MUTYH, MYO6, NAGA, NDUFA2, NEK4, NKIRAS1, NR1H3, NT5DC2, NUDT12, PCBP4, PCCB, PCDHA10, PCDHA13, PCDHA7, PCDHA8, PCDHA9, PCGF3, PEF1, PHACTR3, PHF11, PIGS, PNPO, POLR3H, POM121L2, POP5, POU5F2, PPA2, PRADC1, PRMT7, PSMC3, PSMG1, PSORS1C1, RAD51C, RECQL4, REEP3, RETSAT, RFT1, RPGRIP1L, RPL8, S100A13, SAPCD2, SAXO2, SCG3, SFMBT1, SHARPIN, SKA2, SLC33A1, SLC35F6, SLC4A8, SLC68A1, SND1, SOX8, SPPL2C, SPR, SRA1, STING1, SULT1A1, SULT1A2, TEX14, TFB1M, TMEM245, TOM1L2, TRMT61A, TSFM, TSNARE1, TSPAN10, TSPAN14, TUBA1C, TYW5, UBA7, UBOX5, VARS2, WBP2NL, WDR46, WDR55, WDR6, WRN, XKR9, YAE1, ZCCHC17, ZFP2, ZKSCAN8, ZMAT2, ZNF501, ZNF502, ZSCAN23
Column: 41386_2021_1023_MOESM13_ESM.xlsx-Table_S13-Unnamed_7
Caption: STable13

Genes (164): ACADS, ACP2, ANKDD1A, ARFGEF2, ARL16, ARL17A, ATF6B, ATG10, ATP5IF1, BCL11A, BTN2A1, BTN3A2, C15orf40, C4A, CALU, CCDC32, CCDC93, CCHCR1, CDC20, CGREF1, COQ5, CPNE1, CPNE3, CRAT, CWF19L1, CYB561, CYSTM1, DHRS11, DISP2, DNPH1, DPYSL5, DRC2, EFCAB5, ERAP2, EXOSC6, FAM131A, FASTKD5, FBXW12, FGD4, FTSJ3, GADD45G, GATB, GATC, GCC1, GDA, GKAP1, GLT8D1, GNL3, GSTM3, GSTM4, H1-0, H4C13, HFE, HLA-A, HLA-C, HLA-DRB1, HLA-DRB5, HLA-F, HLA-G, HMGN4, IFT88, INA, IRF3, KLC3, KNSTRN, LMF1, LRPPRC, LRRC37A, LRRC37A2, LY6D, MICB, MICU1, MPP7, MRPL28, MRPL39, MTCH2, MUC5B, MUTYH, MYO6, NAGA, NDUFA2, NEK4, NKIRAS1, NR1H3, NT5DC2, NUDT12, PCBP4, PCCB, PCDHA10, PCDHA13, PCDHA7, PCDHA8, PCDHA9, PCGF3, PEF1, PHACTR3, PHF11, PIGS, PNPO, POLR3H, POM121L2, POP5, POU5F2, PPA2, PRADC1, PRMT7, PSMC3, PSMG1, PSORS1C1, RAD51C, RECQL4, REEP3, RETSAT, RFT1, RPGRIP1L, RPL8, S100A13, SAPCD2, SAXO2, SCG3, SFMBT1, SHARPIN, SKA2, SLC33A1, SLC35F6, SLC4A8, SLC68A1, SND1, SOX8, SPPL2C, SPR, SRA1, STING1, SULT1A1, SULT1A2, TEX14, TFB1M, TMEM245, TOM1L2, TRMT61A, TSFM, TSNARE1, TSPAN10, TSPAN14, TUBA1C, TYW1B, TYW5, UBA7, UBOX5, VARS2, WBP2NL, WDR46, WDR55, WDR6, WRN, XKR9, YAE1, ZCCHC17, ZFP2, ZKSCAN8, ZMAT2, ZNF501, ZNF502, ZSCAN23
Column: 41386_2021_1023_MOESM13_ESM.xlsx-Table_S13-Unnamed_8
Caption: STable13

Paper: PMC8357785 (part 7 of 7)
